Paper: PMC5356868
Gene lists read by software from the paper's tables and supplementary files (Rummagene). Names were converted to human gene symbols, whatever the organism studied; row order is not kept.

Column: oncotarget-08-3111-s005.xlsx-hsa-miR-106b-5p-Unnamed_2
Caption: strong validation evidence (obtained by reporter assay, western blot or qPCR) are listed in **Supplementary Table S6**
Genes (36): APC APP ATG16L1 BCL2L11 CASP7 CASP8 CCND1 CCND2 CDKN1A E2F1 E2F3 E2F5 EOMES FAS ITCH JAK1 KAT2B MAPK9 MFN2 MMP2 MYC PKD2 PTEN PURA RB1 RBL1 RBL2 RUNX3 SMAD7 STAT3 TCEAL1 TP53 TWIST1 VEGFA WEE1 ZBTB4

Column: oncotarget-08-3111-s005.xlsx-hsa-miR-7-5p-Unnamed_2
Caption: strong validation evidence (obtained by reporter assay, western blot or qPCR) are listed in **Supplementary Table S6**
Genes (33): ABCC1 BCL2 CCNE1 CUL5 EGFR GFI1 HELLS HOXB3 HOXB5 IGF1R IRS1 IRS2 JARID2 KLF4 KMT5A MYC PAK1 PAX6 PIK3CD PIK3CG PIK3R3 PSME3 PTK2 RAF1 RELA SKP2 SLC7A5 SNCA SRSF1 TET2 XIAP XRCC2 YY1
